Paper: PMC9616990
Source: Rummagene, which extracts columns of genes from supplementary tables. Genes are given as human symbols even where the study used another organism, and not in the table's order.

Column: 11357_2022_Article_536.nxml--Target_gene
Caption: Hilden, Germany using TB Green Premix Ex Taq (Takara bio, Japan). All primers (Table **2**)  Primers and TaqMan miRNA assaysADIPOQβ-actinCD206GAPDHGLUT4IL-1βIL-6IL-8IL-10MCP1NF-kBp21SIRT1TNF-αTGF-bIL-1αPPAR-gCD163miR-21miR-146aRNU44
Genes (11): ADIPOQ CCL2 CD163 GAPDH IL10 IL6 MRC1 NFKB1 SIRT1 SLC2A4 TCEAL1
